Paper: PMC11366763 (part 1 of 4)
Gene lists read by software from the paper's tables and supplementary files (Rummagene). Names were converted to human gene symbols, whatever the organism studied; row order is not kept.

Column: 41467_2024_51424_MOESM5_ESM.xlsx-T0_S1_vs_all-geneID
Genes (321): DYNC2I2, CREB3L1, ATP5PD, COL1A1, AKR1C2, COX7B, LIMA1, MRPL12, SDHD, KCNMA1, VKORC1, MT1X, ITGB1BP1, CSTA, RPL7, PKIG, MT-CO3, GABARAP, CCNB1, TRIM58, ITGAE, PIR, MYL12B, PLAAT3, DCXR, LSM8, DTYMK, DYNLL1, SLC7A5, AXL, TUSC3, CRIP2, COL6A3, ZNHIT1, GNB2, TFPI, BUD23, DUSP23, GLUL, BIRC5, CD99, APOE, LAYN, ARL3, COPS8, CTSD, MGST1, FKBP11, INSIG1, TUBB6, BLCAP, HMGCS1, RPL38, MYC, H2AJ, SSBP1, RPL26, IGFBP2, SEPTIN9, CAPG, IGFBP6, TIMP3, C19orf33, BID, RPS20, SPARC, EIF3H, CAV1, CTNNAL1, GNG11, SDC1, MT-CYB, TMEM40, ATP6V0B, IRX2, ALYREF, EDN2, ATP6V1F, ATP5IF1, ADRB2, PRSS3, DKK1, PAGE5, FADS3, SLC25A6, NAP1L1, ANAPC11, EIF4A1, H3-3B, GNG5, CCDC50, UPP1, ANXA1, CDKN3, B2M, IFT25, MARCKSL1, EIF3F, CD24, FDFT1, TMEM106C, PSG4, PABPC1, RHEB, JPT1, PDAP1, CAVIN3, PRKAG2, CD163L1, PEG10, AKR1C3, TMSB4X, COL5A1, CNIH4, DKK3, BOP1, TKT, EMC6, RPS27L, S100A2, APOC1, PLP2, RPL8, RHOC, ELL2, TEX30, MYL9, CALM2, RAN, OSBPL1A, SLC3A2, KRT10, POLR2G, S100A4, CD59, FSCN1, SLC7A11, DCPS, HMGB1, BZW2, ID3, IGFBP4, BEX1, UQCR10, MRPL27, GADD45A, ID2, SBDS, CCN5, CA9, ARPC1A, EIF6, RPL17, TIMM8B, CALU, HLA-C, CSRP2, DDIT4, TAGLN, LGALS1, EIF4A2, YBX3, ACTB, BUD31, GTF3A, PLSCR1, IGFBP7, NREP, COL6A2, BRI3, MYEOV, SERPINH1, SFN, CHN1, CENPV, SRGN, PDPN, TMUB1, CTDNEP1, C1QBP, CSTB, FEZ1, SMIM30, TPM1, CRADD, EBPL, RANGRF, MCUB, S100A3, EMP3, CIB1, MGP, EEF1D, TPT1, STAC2, EIF3E, CSRP1, BEX3, PLAC8, PTS, COPS3, ELMOD1, HSPB1, SPCS3, NUCKS1, CD63, NAA38, MRPL22, ST3GAL4, POLR2J, DMAC1, SNAPC1, REXO2, TM4SF1, SPAG7, JUNB, RPL12, AKR1B1, RPL10A, SERINC2, UQCRC2, FTH1, ID1, AP1S1, RANBP1, TPRKB, ARHGDIA, AP2M1, EIF5A, IAH1, RPL3, ATP6V0E2, NDUFS8, HSPA8, CKS2, LACTB, ARHGAP18, CCDC85B, CDK1, POLR1D, IL32, NBDY, NNMT, ARPC1B, KRT7, SAT2, PSMC5, RPL30, MYOZ2, HSP90AA1, UBE2S, EEF1E1, TXNRD2, RPAIN, RNASEK, CENPX, RPL24, EIF1, RASIP1, NDUFA5, TXNDC17, SQLE, UBB, BTG1, TIMP1, KCNS3, SEC61G, POLR1G, PDLIM1, EMC7, LGALS3, CYBA, SUMO2, CLMB, BASP1, RAB13, TRAPPC1, CDA, TYMP, ZFP36L2, PERP, PSMB6, RPS25, DNAJB6, NAA20, S100A6, COL6A1, POP7, ABRACL, DUSP2, FXYD5, FBXO32, CYSTM1, IFI27, YWHAE, NPTX2, SULT1E1, PCOLCE, HLA-B, TFDP1, PFN1, SCG5, RBX1, AURKB, PLIN3, ERG28, IFT22, RPS15A, ATP5MF, TNFRSF12A, PMP22, DNAJC15, ANKRD28, DUS1L, ANXA5, HTRA3, TK1, GAL, SMIM3, RPL21, EFEMP1

Column: 41467_2024_51424_MOESM5_ESM.xlsx-T0_S2_vs_all-geneID
Genes (108): FAM162A, TXNRD2, TMEM40, TOMM6, NOL7, DNAJB6, IER3, KCNMA1, BNIP3, RPL24, SERINC2, TIMMDC1, PTMS, HES4, NDUFB4, CHCHD10, TMEM14B, RPS18, NPC2, RPL35A, LYRM4, PAK1IP1, DNAJC19, S100A4, MT2A, GNG11, NREP, MRPS10, RAMP1, LY6K, KRT18, DEK, CLIC1, CDV3, SMC4, SELENOT, PFN2, SRI, NAA50, POLR1H, HLA-A, TMEM14C, FN1, IGFBP2, LPP, PRSS3, FHL2, POLR2H, TAGLN, TMSB4X, CMSS1, H1-0, TUBB, CYBA, S100A2, MRPS18B, RNF7, SSR3, FABP5, HLA-B, BEX1, RPS10, BBX, AKR1B1, HMGA1, IGFBP4, CSRP2, MYL9, SNRPC, TMEM14A, NDUFB5, MAP1B, SERP1, NUDT16, ATP1B3, CRIP2, LSM2, LGALS1, FAIM, H1-10, NCBP2AS2, IGFBP7, SERPINE1, SRPK1, EEF1E1, UBC, MXD4, SRGN, S100A10, RUVBL1, CCDC80, CUTA, SNAPC1, MLF1, RHEB, TFRC, RPS6, TUBA1A, COX17, SELENOM, S100A6, RAB7A, SEC62, TXNRD1, CSNK2B, AP2M1, KRT8, SLC3A2

Column: 41467_2024_51424_MOESM5_ESM.xlsx-T0_S3_vs_all-geneID
Genes (78): FABP5, XAGE2, RAB31, CCDC50, RAMP1, MLF1, HSPA8, ZNF22, PDIA4, RNF7, CXCL2, RPL22L1, RPS25, MT1E, MXD4, S100A2, DUSP23, CAV1, PKNOX2, LAYN, APLP2, ARLN, COL1A1, KRT8, IFI27, SLC37A4, CD24, RPL24, PFN2, RNF26, NCBP2AS2, MARCKSL1, RDX, LY6K, CD59, ALDH1A1, MT2A, ATP5MG, HMBS, OAF, IGFBP2, AP2M1, FKBP11, DNAJB6, FAM162A, DCUN1D5, HSPA5, CTSC, PDPN, TAGLN, FEZ1, SRGN, TPM1, RHEB, LOXL1, H2AX, CXCL3, AKR1B1, MAP1B, BNIP3, ELMOD1, KRT75, MYL9, TRAPPC4, PRKAG2, NPTX2, NREP, CLMP, CCDC85B, IAH1, MANF, SPANXB1, CXCL8, GNG11, PERP, RPL35A, CMSS1, IGFBP7

Column: 41467_2024_51424_MOESM5_ESM.xlsx-T1_S1_vs_all-geneID
Genes (479): FEZ1, CCDC34, TIMP1, GABARAP, AREG, PSMB6, SLC25A11, SH3BGRL3, YES1, RASIP1, POLR1D, DSEL, HLA-B, PSMD8, TEAD1, SERPINB1, OSBPL1A, NQO2, COL1A1, COL4A6, CAMSAP2, PERP, ITGA6, MAP4K4, CTSD, PLAC8, SCO2, MARCKS, PPP1CB, DGKH, C15orf61, MGP, MRPL4, IL4R, FSCN1, CITED4, PSMD9, CADM1, JUNB, IL32, CYBA, ZFHX3, RPL26, TPI1, CXCL8, ANAPC11, CWF19L2, EIF2S3, GGT5, SRGN, CCPG1, GSTP1, E2F7, TAF7, SRGAP1, COL7A1, FGD4, MID1IP1, FTH1, TPM1, MAT2A, ITGA10, COL5A1, ACTB, YWHAZ, RASSF8, B2M, BLCAP, RPL17, PRPF8, FKBP5, HES1, ALDH7A1, OXLD1, S100A16, MRPL12, SERINC2, SMC1A, XDH, LOXL2, CKAP4, CYTH1, IER3, HMGB1, TMEM154, EEF1D, TMTC1, SLC9D1, ARL4C, KDELR2, DCTN3, SMIM3, DCPS, MICAL2, UQCRFS1, HHIP, SRPRA, IFI27, DPYSL2, GLUL, NUDT3, VCL, PNRC1, FAIM, RFTN1, TCF4, RAB13, PDGFA, NCK2, HSPA8, DKK3, DLG1, PTMS, SMC4, PDAP1, SUCLG1, CDA, CREB5, TWIST1, RPS15A, DDR2, ENKUR, RIOK3, RNASEK, ITGAV, SQSTM1, SYNE2, METTL23, NCOR1, LACTB, ARG2, TIMP3, PACS1, TXNRD2, MYL6, COXFA4, DESI2, UACA, RPL8, ETFB, EIF4A1, SSR3, ATOX1, ST6GAL1, MAST4, MTDH, IL1A, PKIG, MARK3, PDPN, METRNL, KRT18, PLEC, ATP2B1, BASP1, ACO1, H3-3B, ID3, EDN1, EPB41L3, PLEKHA1, SDC1, RAC2, SFN, PSMC5, EFNB2, ALDH1A1, LGALS3, GDF15, ADAMTS2, IAH1, TNPO1, GTPBP6, BEX1, FBXO32, NIPAL3, REXO2, MRPL38, PLXNA2, ACSL1, TCEAL3, GRB10, BAZ1B, CREB3L1, MYLK, ASAP2, MGST1, OCIAD2, C19orf33, NIPSNAP2, P3H2, PDLIM1, S100A6, LMAN1, EIF3H, LOXL1, ITGA5, ZNF385B, MYEOV, MTURN, HIBADH, KRT8, CXXC5, SKIL, MTSS1, TSC22D3, LGALS3BP, NFKB1, CCND1, FAM107B, NFIA, COL6A3, CEP170, RPS25, TK1, S100A2, ZNF827, ATP5PD, FRMD4B, MCL1, PDIA4, SQLE, SOD1, ROCK1, TSC22D1, YIPF5, RCAN1, JPT1, AHR, SLC25A37, BIRC3, PTS, CDC42EP3, FOXN3, SERPINE1, JUND, TAGLN, UBE2F, TPBG, RPAIN, SCG5, PTPN1, PIK3R1, RRAS2, FADS3, SLC25A6, CD24, DSTN, CCDC80, CRADD, IGFBP2, TMEM158, UBB, SAT1, CAVIN3, SLC7A2, ASPHD1, MYO10, RABEP1, PHACTR2, CBX4, CENPV, HMGN3, IL1B, MYCBP2, DCXR, ZFP36L2, SLC7A11, ODC1, WTAP, LIMCH1, CENPX, PFN1, UFM1, HES4, BZW2, GNA15, SULT1E1, FOXD1, PLEK2, CCDC102B, GTF3A, MRPS34, GFPT2, PHLDB2, PALLD, LITAF, UBE2S, SPRY4, ACADVL, NPTX2, ABI3BP, MDH2, CCDC107, TXNIP, SLC43A3, CALD1, MBD2, USP53, PLS3, CDC42BPA, ID1, NT5C, ABRACL, NDUFB10, PCOLCE, TMEM40, SMAD9, NBDY, ALKBH8, AR, ENPP2, RHEB, TMSB4X, CD163L1, CHMP4C, EPS8, SLC2A9, REPIN1, BLVRB, DSG2, KRT7, PPP1R13L, RASSF4, GAL, CCN5, ELMOD1, HMOX1, SNAI2, C1QBP, RELN, GALK1, PSPH, ITGA2, GALNT1, LAYN, NREP, SACS, HOMER3, MXRA7, POLR2J, CSF3, COPS8, RND3, DUSP23, H2AJ, PLSCR1, AKR1B1, YWHAE, RBBP8, LYN, BEX3, FN1, RPS20, SERPINB5, HSPB1, EVI5, CHN1, BRI3, COL5A2, RPS27L, RPL21, THBS1, PAGE5, KLF5, ANXA5, PRKAG2, MAP1B, COL3A1, NUB1, ITGB4, SPTBN1, IGFBP7, ICAM1, POLR3K, PABPC1, LCP1, JAG1, PRSS3, NDUFS8, SDHA, EIF5A, EFEMP1, RPL7, IGFBP4, ABCG1, S100A4, EEF1A2, NEBL, NNMT, HLA-C, EMC6, TTC19, AZGP1, UNC5B, GLRX, OGFRL1, ATP6V1F, LIMA1, PDCD4, MET, PEG10, BTG1, CES1, H1-10, EGFR, PXK, GCHFR, TFPI, TGFBI, EBNA1BP2, MYL12B, ARPC2, PRNP, ANXA1, NCOA7, SMARCD2, CLMB, SUSD6, TSR1, EREG, CCN4, DNAJB6, BST2, S100A3, HTRA1, SH3KBP1, RAC1, AMOTL1, COL8A1, IFITM3, TPT1, CSF1, ABCF2, ITGB1, DDIT3, SSB, CCN1, SPARC, CDKN3, RPL24, MAOA, CTSC, ATP5F1D, MT2A, TM4SF1, MT1X, APOE, PMEPA1, ORAI2, CSTA, UBL3, TFG, ABCC2, PLAAT3, OLAH, COL6A2, PMP22, NQO1, TNC, SREBF1, TMEM138, N4BP2L2, SPAG7, COL6A1, LAMC2, SERPINH1, TP63, ITGAE, TUBB6, AK1, CD55, BID, CCDC50, PSMD2, PTPN11, SAT2, XAGE2, PLAT

Column: 41467_2024_51424_MOESM5_ESM.xlsx-T1_S2_vs_all-geneID
Genes (149): LY6K, FAM162A, GADD45A, GALNT5, FBLN1, PTX3, PDCD10, TOMM6, TMSB4X, TPM4, FYTTD1, TFG, H1-10, RYK, ATP1B3, PRSS3, SRPK1, SPTBN1, KPNA4, SLC25A36, TMEM14B, PALLD, CLIC1, NUDT3, NAA50, NCBP2AS2, NDUFB5, LRRC58, ATG3, RPN1, HIF1A, ACTB, U2SURP, CUTA, CCN2, FXR1, TFDP2, MRPS10, MAP1B, ZNF148, GNG11, TSC22D3, MRPL3, CALD1, TIMMDC1, MXD4, EGFR, MT2A, CDKN3, TMEM265, TUBA1B, NIT2, PSMD2, DHX36, NPTX1, SRI, HLA-E, SYNE2, CTSZ, ABI3BP, UBC, RPS6, CSF3, TAGLN, TMEM40, HLA-A, MYC, CYBA, CDV3, TMEM14C, CNBP, ODC1, SEC62, GMPS, IGFBP4, TPM1, LSM2, EPS8, LPP, TXNRD1, TNC, CRADD, CITED4, COL17A1, ATP2B1, JPT1, FN1, RPL35A, SMC4, UBE2S, MAGEF1, IFT57, CCND2, SNAPC1, NOL7, RUVBL1, FABP5, IGFBP7, MICAL2, SSR3, SERPINE1, KRT18, COL1A1, HLTF, DKK3, GOLGB1, SORBS2, CTSC, SKIL, SPARC, TAGLN2, RPS18, FGF2, HES1, PHLDB2, S100A2, SRGN, EIF4G1, TRIB3, PRKAG2, TGFBI, DLG1, SELENOM, RAMP1, FNDC3B, MRPL47, SLC25A37, BBX, MLF1, RPS10, CMSS1, RAB7A, AP2M1, TFPI2, TNFAIP6, KCNG1, CCNB1, RPL24, PTMS, TXNRD2, IGF2BP2, RHEB, CCDC80, HMGA1, H1-0, DUSP23, CHCHD10, PFN2, RNF7

Column: 41467_2024_51424_MOESM5_ESM.xlsx-T1_S3_vs_all-geneID
Genes (93): PDPN, CCNB1, ELMOD1, ANPEP, ALKBH8, AP2M1, XAGE2, THBS1, H1-0, IGFBP2, ID1, TNC, HSPB1, CWF19L2, SPARC, SOD2, PSMD2, DUSP23, CCDC80, U2SURP, TMPRSS15, TFDP2, CCN2, ADGRF5, NPTX2, APLP2, CES1, LOXL1, NREP, S100A2, IL1A, COL6A3, CAVIN3, EPS8, BEX1, HMBS, SCG5, RHEB, DCUN1D5, SSR3, LGALS1, MAP1B, GAL, LAYN, TFPI, ITGB4, IAH1, SYNE2, ZNF22, RAB31, CLMP, FKBP11, BTG1, CCN1, HYOU1, ARHGAP18, PRKAG2, PKNOX2, SRGN, CYB5A, ACAT1, RDX, AXL, GSTP1, PTX3, IL33R, OLAH, LY6K, MRPL3, TRIM58, PID1, SAA1, FAM162A, CDV3, RPL24, AREG, SMC4, COL1A1, NRG1, C12orf75, PERP, DNAJB6, FEZ1, FN1, TXNRD2, ARHGEF12, IGFBP7, NUPR1, H2AX, HES4, ITGA2, RPS25, TRAPPC4

Column: 41467_2024_51424_MOESM5_ESM.xlsx-cluster_signatures-Unnamed_0
Genes (141): CENPV, TM4SF1, IAH1, SMIM3, S100A3, COL6A2, FTH1, H3-3B, PEG10, PKNOX2, RAMP1, B2M, ANAPC11, CDA, CREB3L1, PCOLCE, DCXR, YWHAE, ANXA5, DNAJB6, PLSCR1, PRSS3, RPS27L, ZNF22, IGFBP4, MAP1B, FKBP11, S100A2, CYBA, S100A4, HLA-B, DCPS, ANXA1, ITGAE, BEX1, CUTA, COL1A1, SERPINH1, CD163L1, UBB, PAGE5, TMEM14C, XAGE2, CTSD, RHEB, MRPL12, SRPK1, UBC, EMC6, SPAG7, RPS10, CDKN3, NPTX2, NREP, FBXO32, PLAAT3, HLA-A, FEZ1, GABARAP, TMEM40, CLMP, MT2A, TK1, RPL26, IGFBP7, CLIC1, RPS25, SAT2, PLAC8, TOMM6, LY6K, GNG11, BTG1, PFN1, KRT18, NOL7, RAB31, PRKAG2, BEX3, HLA-C, JPT1, PSMC5, C1QBP, LGALS3, SCG5, CAVIN3, MYEOV, EIF4A1, RNASEK, RPS18, LSM2, COPS8, LACTB, TRAPPC4, PDAP1, ATP5PD, TIMP3, HSPB1, POLR2J, MGP, HMBS, PTS, H2AX, BRI3, PSMB6, PMP22, TIMP1, COL5A1, NBDY, SULT1E1, COL6A3, H2AJ, RPAIN, S100A6, CCN5, RAB13, NDUFS8, EIF5A, TFPI, MRPS10, CHN1, BID, SRGN, COL6A1, SPARC, PKIG, APLP2, NNMT, REXO2, AKR1B1, MGST1, ATP6V1F, TMEM14B, SLC25A6, APOE, CRADD, CENPX, LOXL1, RPS6, HMGA1, UBE2S

Column: 41467_2024_51424_MOESM6_ESM.xlsx-signature_3_functional_annotati-geneID
Genes (11): H2AX, RAB31, PRKAG2, DNAJB6, LOXL1, HMBS, RHEB, RPS25, LY6K, TRAPPC4, COL1A1

Column: 41467_2024_51424_MOESM9_ESM.xlsx-19924_3_vs_all-geneID
Genes (1264): CNOT9, USP22, CTSA, HPS1, HSP90AB1, AIMP1, CTNNBL1, RPS27, TADA3, EBP, EIF3L, DDRGK1, TECR, HMGA1, SFN, SRI, MRPS23, SUPT16H, CSNK2B, ARPC1A, MRPL46, AKR1C3, SUGT1, EVI2A, OSGEP, HAUS1, CYB5A, AK2, SDHA, KIF4A, COMMD3, HYLS1, SKIC8, RPL29, MIS18A, AGPAT1, TM4SF1, G0S2, NUDC, DGCR6L, BRK1, VPS28, CALB2, XRN2, COPS8, ASAP1, MOB4, ISCA1, AKIRIN2, ATP6V1E1, OAT, KDELR1, RBM25, MRPS6, LDHA, TFG, CD9, KPNA2, MT-ND2, AP1M2, SRSF2, CAMTA1, SNAPC1, HSD17B10, AXL, PEX3, H1-0, CSE1L, HSPH1, PTGES3, MRPL47, PSMD13, CHMP5, ATP6AP2, KRT18, MRPL57, RIN2, SQSTM1, ETFA, SEPTIN7, MRPS12, MYL6B, HNRNPA2B1, RBBP7, NAP1L1, PDHB, EIF4E, PSMD2, ADISSP, PTGR1, EWSR1, KXD1, LRRC75A, MRPL39, HSPA4, ACTR10, HACD3, PLAUR, COPS9, TUBA1B, NFE2L2, UROS, SEC11A, ARL6IP5, BCL2L1, HNRNPF, MYH9, EEF1D, RUVBL2, MRPL22, ARL4C, SNRNP70, PRPSAP2, UQCRC1, RSL1D1, CKAP2, NXT1, OLA1, RHOC, RPLP0, XRCC5, HNRNPH2, UBE2S, BCL7C, C1D, RCN1, SELENOH, PDIA6, IGFBP7, VPS25, PSMD4, CFAP298, NGRN, GLOD4, ACOT9, PSRC1, SWAP70, PAK1IP1, IFT25, TIMM13, EMC7, SHMT1, NAA20, CALM1, UFD1, JTB, HMMR, ICMT, FKBP1A, PABPN1, NDC80, HELLS, TNNT1, PHB2, GPSM2, SSR2, MT-ATP6, CCDC47, PSME2, COPE, VCP, LRPAP1, DUSP23, CAP1, MAPRE1, BRI3, RAB11A, RPS5, ANKRD28, DYNC1LI1, CETN3, BUB3, PSMD11, FH, EIF4EBP1, LGALS3BP, WRAP53, ATXN10, AURKA, PPP1R7, SNRNP40, PRDX3, C1GALT1C1, PSMB2, SELENOW, DDOST, CDCA2, NUCB2, SEPTIN2, NUBP1, EID1, PRMT5, GORASP2, MED31, IFNGR2, FHL2, CTTN, POLR2L, HRAS, PGAM1, SAV1, YWHAQ, ANXA6, ALG8, ETFB, EIF2B3, RPL36, BCAP31, SEC13, HMGB2, CDK1, CLMB, COA4, MED10, DDX39A, POLR1F, NCAPG, STX4, HSPD1, RPS20, CENPX, GET3, PSMA4, CCT8, DAP3, ABHD17A, PLEKHJ1, TRMT10C, RACK1, EEF1E1, COPS3, SERP1, KIF14, SPAG7, SSR3, MYADM, PTPMT1, COPS4, PPIC, PSMA2, SCAMP2, CALM2, SGO2, NPC2, TYMS, DUS1L, MYL6, PELO, PLRG1, HMGB3, NR2F2, USP34, MT-CO3, ZMPSTE24, CHCHD10, RWDD1, ECHDC1, NUSAP1, OAZ1, IRS1, SAAL1, PHB1, SVIP, RPL12, CD82, CFL1, POLR2J, MDH2, IFIT1, PSME1, UBA6, SAP18, PNP, TMCO1, CCT3, PLEC, MAGOH, PTMS, HMGN3, EMC2, CTSC, ELK1, SNX6, RPN2, PSMB7, ARL5A, OCIAD1, SAT1, KIF20B, SGO1, ARL6IP1, NSFL1C, CISD3, BOP1, PEBP1, THAP7, CDC123, ZFP36L1, BUD23, SOD1, IDS, ANXA5, CCT7, FAM174C, HSD17B12, BORA, NANS, EEF2, COPS6, TTC1, MRPL13, ACTL6A, MT2A, RPLP1, MIF, SNRPA, ACTR2, NICOL1, GGNBP2, COX5A, PPIB, ADIPOR1, SLC25A39, RPL5, SIVA1, PRDX6, MTCH1, CCT2, DHPS, RNPEP, SF3B4, GNG12, SRP54, PSMB1, MRPL48, BLVRA, LDHB, SMS, REEP5, IK, MANF, HSBP1L1, STRADB, NIFK, MAD2L1, ZNF706, CCT6A, IFIT3, KIF23, DNAJC8, DDX27, MYL9, PRPF31, PLK1, UCP2, UGP2, CACYBP, CLNS1A, THOC7, APEX1, PPDPF, PYURF, RABL6, DLGAP5, NDFIP1, CTNNBIP1, RPS21, GLRX3, WDR1, KRT8, RBCK1, USP1, GPN1, RBBP8, GTPBP4, F3, CDCA3, ARL3, VIM, ST13, FKBP3, RAN, TSEN34, RPS12, BTBD10, ITGA3, PMAIP1, PSMC4, CDC20, RITA1, RABGGTB, SPG21, IFIT2, VCL, RPS19BP1, EIF4A3, ACTG1, VMP1, GLO1, DRG2, SPATA33, SMIM10L1, C1QBP, POLR2G, ARL6IP4, TTC3, IFNGR1, TOMM5, MTHFD2L, DCTN2, TK1, UBL5, VBP1, ANXA7, CHPT1, CCDC57, UBE2E1, NT5C3B, EIF2B2, ING2, ITM2B, ANXA4, DCTN3, PSAT1, TGM2, VPS29, POP7, SRM, TMEM70, CAV1, ACAT1, COX16, ISG15, CTDNEP1, OGFRL1, ADAR, PYCR2, CENPA, RTF2, SERPINH1, ZNF580, SP100, KHDC4, NDUFS4, TAGLN2, GSTM3, PPP1CB, ACADVL, PDIA3, TCEA2, ITGAE, CD55, MMP1, ANXA2, PUF60, CNN3, DRG1, TALDO1, ENO1, ACAT2, C19orf53, C12orf75, CALR, TMX2, EIF2S3, ANP32A, GALE, LAPTM4B, CAPG, AAMP, AIMP2, RPS9, MRPL44, MT-ND4, NRBP1, CCT4, FAM120A, TAX1BP1, GNG10, RACGAP1, REXO2, H2AX, TMEM14B, ATIC, FAH, GMPS, POLR2J3, LSM2, LSM4, ACTB, NEK2, CLPTM1, PSAP, TIMMDC1, MT-ND5, DNAJB1, CCNH, RPL7, EAPP, LGALS3, NUDCD1, SSBP1, SPCS2, DECR1, GHITM, MYL12A, PLIN3, WSB2, PDCL3, HNRNPH3, TUSC2, PGLS, POC1A, ACTR1A, ERP29, RNF7, RPA2, SKP1, EXOSC7, EEF1B2, PRDX1, ELOA, CCDC9B, AASDHPPT, TAGLN, AOPEP, IL11, UNC50, SAR1B, EMC3, IGBP1, HDAC1, SAMM50, SVBP, PSMA1, CHP1, CDCA8, GRPEL1, NUF2, ARHGDIB, DTD1, AHCY, CBR1, ATP6V0B, COPS5, PPP2CA, BBLN, EIF3E, MRPL3, NUDT5, BROX, DPM1, TMBIM6, TMBIM4, RPS3, SBDS, DDX1, JMJD6, MRPL24, PSMA6, RPS4X, ADI1, CKB, RMDN1, TMEM183A, NME7, HCFC1, RPL21, RPF2, S100A10, NDUFC2, VRK1, PSMC1, TCF19, PPP1R14B, SYNJ2, ATF5, RAP1B, TPX2, RANBP1, MRPL16, MRPL28, DDA1, CD58, RTCB, EIF3I, EIF3D, UQCRC2, SERPINE2, TLE5, PYGL, LAP3, CYC1, RPL31, ACOT7, PMP22, ZNF146, RAB2A, CSDE1, PRELID1, XRCC6, MAGED2, COX7B, NKTR, C14orf119, PDHA1, ECM1, MRPS9, PAICS, LMAN1, RPL36AL, PARK7, RTN4, UBE2L3, TSPAN4, ANXA3, NUDT21, DCPS, PSMA3, TSN, ALKBH5, LUC7L, HSPBP1, IKBIP, SYF2, ARL1, UBXN4, RPL39, LTV1, COPB2, SRSF11, RALY, BTF3, FUNDC1, NIP7, FRMD6, CPSF6, DNAJB11, MACROH2A1, PSMD8, GPBP1, UQCR10, ACTR3, POLR2I, PABPC4, NDUFA8, EIF1, PRC1, KIF5B, CLTA, TUFM, PSMA7, TXNDC9, ERGIC3, WDR18, PSMD7, CD164, ELAVL1, TMEM219, HNRNPD, MRPL32, CD47, CDC5L, UBE2T, TWF2, LEO1, GLRX5, RAE1, CD44, APLP2, ABI2, HSD17B11, CCNI, CNIH4, DNAJC7, UTP6, PSMD14, PA2G4, VDAC1, PPA1, PDCD10, MRPS31, AP3S1, DDX39B, MRPS22, HMGN2, ABL2, GSTO1, EIF4A1, NOP10, GPN3, HADHB, GSDMD, TPI1, CCNB2, MT-CYB, SAE1, TARS1, NDFIP2, RPL37, TMSB10, BCAS2, SRSF3, CD63, OST4, MCTS1, MORF4L2, TMA7, GDI2, GNG5, CALCOCO2, C1orf122, FTL, NPM1, ALDH9A1, RAC2, UQCRQ, ARPC3, ATP5MK, TXNL1, PMPCB, AKR7A2, ID1, PCGF5, BCCIP, PPA2, MSANTD3, YWHAZ, HNRNPDL, SMURF2, FTH1, PROCR, RAB1A, KRT10, PCLAF, ANXA1, PRCP, OSBPL8, GAS2L3, DHX15, CDK16, NDUFB9, ATP5F1A, EI24, MBNL1, SLC3A2, TFDP1, SMC3, BSG, EIF2S1, KRT81, PRPF19, UROD, UBC, LAPTM4A, PSMB4, TPM3, TSG101, HMGN1, RUVBL1, PGK1, SERPINB6, DNAJA1, SEC63, HMOX2, MYL12B, SF3A3, SRP72, ASPM, PAXX, NOSIP, KHDC1, RPL37A, PRPS1, NARS1, HNRNPK, EIF3G, RPSA, CPNE1, ATOX1, TMEM109, NUP37, FAAP20, HMGA2, PSMD1, PRPF40A, SSB, SYNCRIP, FBL, TMEM106C, RPS29, SSBP4, PRMT1, DDIT4, DYNC1I2, NUCLEOLIN, SNRPB2, SMC2, DESI1, ADSL, NDUFA12, PSMC6, BZW1, DARS1, FUCA2, RTN3, KNSTRN, CIAO2A, ATP5F1B, GSS, CBX6, IMPDH2, CTSL, PTEN, MORF4L1, SDAD1, CD59, ILK, NUP88, VPS26A, PBK, MAGOHB, MESP1, PSMC5, HNRNPM, NDUFS2, SPCS1, POPDC3, PSMC2, TUBG1, MKI67, EIF3F, COX8A, SUCLG1, BOLA3, PLS3, EXOSC8, TIMCC, AHSA1, EEF1A1, ATP5F1C, SMIM29, PPP6C, GOT1, JKAMP, COX4I1, DERL1, SYPL1, SNX2, RHOBTB3, TMEM167A, AMZ2, NTAN1, KRR1, HNRNPR, LMAN2, MESD, HLA-B, NDUFA9, POLR2C, UQCRFS1, EPRS1, EIF3K, CAPZA2, AIFM2, NGDN, MCM7, NDUFAF8, KIFBP, MT-ND1, STIP1, SCCPDH, SSU72, SLC25A5, THOC2, EBNA1BP2, SETD5, ATP5PO, PFDN4, RPL9, UBB, CCNB1, NOP58, MRPS2, KLF6, PSMD3, TIMP1, TOMM7, RPL6, RNF11, OSER1, PEPD, LAMP2, NDUFAF4, PRKCSH, ALG5, SUMO3, EIF1B, BRIX1, TUBA1A, RPS7, MRPL19, DDX5, RAC1, TRAPPC4, YDJC, ZNF286A, GRN, TGFBR3L, PSMG2, TUBA1C, TRAP1, SRSF6, TUBB2A, PERP, ATP5PD, TMEM160, OSTF1, NENF, LSM12, LAPTM5, CPNE3, ECI2, HDAC2, HEXB, RAB7A, PSMB3, PSMG1, C19orf33, KRT7, NUP35, HLA-E, EPN1, SDC4, PKM, RBM42, EMP3, ITGB1BP1, GPSM3, NECTIN2, MTX1, RASSF1, CDCA7, HNRNPA1, PAFAH1B2, HERPUD1, DAD1, COMT, GTF3A, CTSD, ZDHHC3, MRPL15, PCMT1, RBM8A, FKBP4, PPIL4, CYBA, ELOF1, STK17A, LMNA, BUB1, RTRAF, SERBP1, CD151, TCP1, SLF2, CORO1B, MAP1LC3B, NME1, TOP2A, PPIG, CENPF, AP2M1, ERP44, UBA52, EIF6, GSTP1, NUCKS1, EZR, RSU1, ATP1B3, BLVRB, SZRD1, VAPA, SH3BGRL3, PSMD12, UBN1, GPX4, CDC37, STMP1, ADRM1, PSME3, ATP5PB, EIF4A2, ANAPC11, ZDHHC12, NEDD8, SERF2, BOK, FABP5, RPL36A, FXYD5, SLC25A37, AKR1B1, TUBB4B, ATP5F1E, CD163L1, TUBA4A, FARSA, GNAI3, RPL10A, RPF1, SLC25A3, LAMP1, PBDC1, TUBB6, SACK1D, HNRNPH1, GAS6, PNN, FAU, DST, PCNX4, CRIM1, HAT1, TMEM54, MRPL58, NDUFA10, NDUFV1, AURKB, RPS6KB2, SLC2A1, UBE2C, TSPYL1, RPL34, WDR46, MIDEAS, CRYZL1, HSPA8, DNAJA2, TMEM59, GEM, IDH3B, TMSB4X, SNW1, THBS1, HSPA9, USP14, MT-CO2, CENPE, TACC3, TBCB, NDUFB8, NIT2, DHRS7, PWP1, USF2, SMCO4, UBE2V2, SLC16A3, ZNF655, RAB18, MT-ND3, CKS2, VDAC3, MMADHC, PSMB5, GFUS, STARD7, HPRT1, KIF2C, LY6E, TMED10, SF3B2, BCAP29, NOL7, TMED9, NCBP2AS2, GUK1, SGCE, MTCH2, LAS1L, CDC27, RPL7A, ADH5, CCNA2, PPP1CA, ECH1, MRPL14, COPB1, FDPS, MMS22L, RARS1, SLC25A6, HCCS, CFAP20, GPRC5A, SKA2, RPS2, NDUFS3, HCFC1R1, MCUR1, SSNA1, PSMD6, RPL41, KARS1, PSMA5, SDCBP, ILF2, MYEOV, EIF4EBP2, MGST1, ACAA2, CTNNB1, ATP6V0D1, MMP24OS, CDKN3, UGCG, RPS27A, G2E3, KIF18A, UCHL3, B4GALT1, TTK, DNTTIP1, NACA, COMMD1, NFU1, CHORDC1, PXMP2, E2F1, MED27, PPP2R1A, PCNA, RHOA, RNH1, TIPRL, LSM10, HSPA5, SHC1, NME4, EIF3H, SF3B1, DSTN, ZWINT, SPC25, EIF3J, HSP90AA1, SDHB, TERF2IP, MT1E, PNO1, MRPS7, CBR3, SLC35F6, SARNP, NBDY, DEPDC1, KIF22, PSMC3, LACTB2, UBXN1, RAB13, METRN, AARSD1, PPID, C1orf21, TERF1, C8orf76, YWHAB, VTI1B, HM13, HLA-C, YARS1, STMN1, PDRG1, BEX3, TAF10, RPL39L, ADK, PIMREG, ZNF622, DLD, MICU2, LYAR, CAPZB, TKT, HJURP, H4C3, COPZ1, P4HB, TUBB3, AATF, HSP90B1, DEGS1, MNAT1, ACTN1, SMC4, UTP18, PRDX2, PRADC1, NQO1, DCAF13, VDAC2, FNTA, ESD, SH2B3, PDIA4, FAM50A, TMX1, TOMM6, ECHS1, CCT5, HLA-A, TAX1BP3, ITPA, UQCC3, HARS1, DERL2, PFKP, PSMB6, PQBP1, COX20, PEA15, GAPDH, ADM, TOR1AIP2, RILP, CYREN, ZBED11, MDH1, TUBB, CLIC1, TMEM243, RER1, GGH, LBR, RPS28, SRP68, SNRNP25, MRPL38, TM9SF2, MRPS30, CCDC85B, SNRPG, LYSET, CKAP2L, PDLIM1, ARF4, ARPC5, TMEM126A, KDELR2, MPRIP, MT-CO1, SRGN, PABPC1, PPIA, APMAP, ANKRD40, SNRPA1, PRDX4, EIF3M, RPS26, TMEM50A

Column: 41467_2024_51424_MOESM9_ESM.xlsx-19924_4_vs_all-geneID
Genes (348): S100A6, H2AC6, ISG20, KRT18, CYSRT1, NAE1, TSC22D1, CDKN1A, CD9, CAVIN3, SLC38A2, CYP1B1, B2M, PSAP, SLC9D1, HLA-B, ZC3HAV1, ID3, PLAU, ZCCHC17, PODXL, PARP14, HERC5, HNRNPA0, NOP53, HLA-A, VMP1, SLC25A5, MT-ND4, WSB2, PRMT1, MIDN, LY96, H1-0, XBP1, PDZD8, ELF1, NUDT14, GBP3, RPS17, IL7R, LARP7, BUB1, FOSL1, SPAG9, SRSF3, PRSS23, RDX, BAMBI, KLF4, ITGA2, RNF149, BTG1, AMZ2, POLR1G, PEX19, RPS20, N4BP2L2, JUNB, CSDE1, UQCC3, HERC6, TXNL4A, PLEKHA4, PABPC1, PTPN11, IFI27, BBX, SDC4, PRMT5, PRKDC, RPL5, ZNF114, SP110, ATP5PB, NAMPT, TIPRL, GRN, PSMB9, ITPRIPL2, SMS, CDCA7, CTNNBL1, MAPKAP1, SMC2, RHOBTB3, NUDC, UBE2L6, EIF5A, IFIT1, CAVIN2, BNIP3, GRB10, COPE, MCL1, TMEM219, COA4, LAMB3, ADORA2B, USP18, ARPC1B, VAMP8, CIBAR1, RBX1, KRTAP2-3, FKBP3, KCMF1, GLTP, CARS2, HSPE1, RHEBL1, HTATIP2, CCND3, SUPT4H1, PNP, DESI2, IER2, RPL23, ZNFX1, MAP3K20, TBCC, PARP1, GCSH, LAPTM5, COPS5, APOL6, PAXX, TMX2, CNN3, KRT81, SPOCK1, PABPC4, CDC42EP1, TOMM22, UBALD1, IFI6, SPCS2, UBL3, IL6ST, MED10, TIMP1, PSME2, DUSP10, IFI44, PSMC2, NPM1, TOMM40, S100A4, PGK1, CDA, PLAUR, SELENOM, TMEM156, NT5DC2, PSMA6, PDHX, EIF3G, DAAM1, AP2S1, SAC3D1, HES4, G0S2, MAP4K4, TCP1, MAP3K7CL, PPM1K, SAMD9L, KIF5B, RAD51AP1, ATP5MC3, IL11, ADM, PMAIP1, H3-3A, PSME1, ODC1, CAPG, POLD2, RPL4, EPSTI1, NDUFAF8, MCTS1, IFIT2, AVPI1, SLC71A1, UBE2E3, NEXN, ABRACL, MTCH2, MAD1L1, BOD1, SSRP1, NFE2L3, CFL1, SPOP, DECR1, DAZAP1, AP1S2, CCND1, GBP1, MRPS11, TIMM21, TMBIM6, CITED2, CCT4, ADISSP, KIF20B, RBMX, IFI16, S100A2, RFK, H1-2, RAB8A, MRPL51, MTDH, PPP1R14B, EMC6, TECR, ELK3, SAMD9, ADAM15, RANBP1, AREG, RCN2, RPL17, NT5E, CALU, SDHB, DDIT3, EIF4G2, RBM8A, RPL6, CLIC3, TCEAL9, CDC123, TTC3, STING1, ASF1A, WARS1, ARPC1A, SBNO1, NPC2, NCF2, HLA-C, IL15, B4GALT5, OAS2, AKR1C3, MRPL4, BUD31, CCT6A, RPS7, XAF1, PPIA, URI1, CTSD, PSMA4, CIRBP, PNRC1, SPATS2L, MAD2L2, MAP7D3, AP1M2, MRPS18C, ISG15, RIGI, SAR1A, UBE2V1, EMP3, CRTAP, PLAAT4, TIMP3, LDHA, OASL, RPL7, ACTG1, C19orf53, DBNDD2, SVIL, CLDN4, CALR, CASP4, ITGB1BP1, TMEM59, MRPS34, SAT1, CAST, METTL5, TNIP1, EIF3H, SERPINE1, RNF181, TMED10, RAB4A, LSM4, ARPC2, ATP6V1C1, UBE2S, SAP30BP, MORF4L1, ZMYND11, MOCS2, SERINC1, PDLIM5, IFIT3, HDAC2, RAD23A, CIRSR, ORC3, ACP2, GET1, STRAP, BIRC3, PDLIM7, HSP90AA1, TFDP1, MRPS28, CCNK, SHISA2, CD59, CTNNAL1, SUCLG2, APOL3, IGFBP6, HNRNPUL1, FNDC3A, PSAT1, IFITM3, MFF, ZFP36L2, YJU2, NMI, STAMBPL1, PTTG1, LY6E, STAMBP, APOL2, TINAGL1, CENPV, BABAM1, S100A10, TENT5A, IFIH1, PCGF5, APOL1, DDX60, SRM, DTYMK

Column: 41467_2024_51424_MOESM12_ESM.xlsx-Sheet1-Gene_stable_ID; 41467_2024_51424_MOESM12_ESM.xlsx-Sheet1-Gene_stable_ID_1
Genes (387): DCXR, SRPX2, GMEB2, GSTP1, GTF3C5, ABCG1, A4GALT, TNFRSF1A, SUPT3H, GSDMD, MLH3, NDUFB11, XDH, PPP1R14B, SIX5, RHOG, H4C3, COL5A2, POLR2I, LAMB3, H2AC7, KRT75, GPD2, PPP1R9B, EVI2A, NDUFB10, DCLK1, H2AC8, CADM4, H3C8, SESN3, DEFB128, TGFA, LRRC7, CCDC102B, BCL2L2-PABPN1, ACBD4, PLAC8, SEMA3E, MAGEA6, IL17RA, CRYBG1, LMCD1, COL6A1, COL6A3, GRAMD2B, ABCC2, SLC2A9, LMNB2, PRKD1, H2AC12, SAMD9L, ST6GAL1, SEMA3A, JAK2, MIF, IFI44L, B3GALNT1, TMEM147, SYNGR2, SIPA1L2, ZNF354C, FTL, NR2F6, EFNA1, ID3, RNF152, PSMB10, KRTAP2-3, LAMTOR2, VPS28, IL1A, ESRRA, FMN2, SYDE1, DOLK, EBF1, LIN7A, ST3GAL1, CCDC124, PTGES2, SNAPC2, FGFRL1, NAB2, SLC43A3, CASP4, H2BC3, CDC42EP3, IL6, RNFT1, SLC16A3, TIMP3, ABCA13, DDR1, LPAR1, SCG5, IFITM2, ROS1, GCNT1, PGAM5, VMP1, DSP, CTSD, DDR2, CADM1, OR51B2, DKK1, NAA11, ENPP2, CSAG1, RPS28, C1QTNF1, ZNF569, GAPDH, ALDH1A3, SLC43A1, DHRS3, TSHZ1, H3C3, ICAM1, VSTM2L, DAB2, ZNF804A, DNAJC5, ZDHHC23, ILDR2, RPUSD2, POLE2, TNFRSF19, HS6ST1, ANO5, IRF2BP1, RELN, KRTAP1-5, DOCK11, CDH18, EEF1AKMT4, LGALS3, SLC37A2, GBP3, ST6GALNAC4, NPTX1, UGT8, DHCR7, GRN, ERFE, SELENOP, F2RL2, MEOX1, CYP1A1, TP63, PLXNA1, H3C2, PMEPA1, ST6GALNAC5, TPRG1L, GAL, NRG1, PLEKHA5, THAP7, SCARA5, CDT1, PCDH18, ITGB4, CCDC28B, SERPINB5, ADRB2, TENM1, OLAH, CDNF, PTPRU, SLC12A7, PDGFD, PRTFDC1, COX8A, SLCO5A1, SPANXD, COL12A1, EFNB1, DNPH1, CA11, CA2, CYP1B1, PDRG1, NOL12, GALNT14, SDC1, PLAT, XAF1, ENKUR, ARHGAP28, GATA2, NAMPT, MLST8, NEXN, CANT1, KLF16, HTRA3, CPA4, EPSTI1, FSCN1, RNF26, C19orf33, ANGPT1, MICOS13, TLN1, FOXO4, SMPD2, LMAN2, TMEM129, EDN2, TSPAN7, APRT, CDK15, ABLIM1, DDX47, NFIL3, KITLG, EIF4EBP1, RXFP1, RAMP1, FSIP1, RASSF9, ALDH1A1, PKIB, SFN, LAMC2, H2AC6, ITGA1, PALD1, PBXIP1, NDUFAF3, SULT1E1, FAM89B, SCO2, ADGRV1, ADD2, POLR2L, JAM3, CARM1, SUN2, ZNF675, SLC1A5, NEO1, LYPD6, EPHA2, MUC15, ZW10, IL15, ZEB2, CPE, SLC75A1, SLC6A9, GALNT18, ZNF598, PTGFR, TBCK, AMN1, PLXNB2, ICAM3, CYC1, LGR4, ACOT2, DCLK2, THRA, AKT3, RMDN2, PHLDA2, PLPPR4, H2AC15, C5orf46, SLC6A15, HMOX1, FEZ1, RPL36, NR2C2AP, COX7B2, CDKN2D, ZHX2, H2AC13, CA9, S100A4, RINL, POLR1G, ADAMTS20, GAREM1, KREMEN1, CD82, PLAC8L1, FUT1, GUCY1A2, GDF15, PLSCR1, TSPAN9, PRRX1, LRRC69, CHST3, GPRC5A, COL3A1, JAG2, MAGEB2, ITGA6, CSF3, JUNB, H1-4, LENG1, GDA, ADAMTS1, ZNF239, ADORA2B, CREB3, DYNC2I2, RABGEF1, EMD, H4C1, H4C2, SMARCA1, EHD3, ADGRL1, SAA1, PLOD2, BCL9L, TM4SF1, SH2D5, ARHGAP29, NCKAP5, ADPRS, SMIM29, GLIS1, SLC26A7, TAS2R10, CPSF1, MKNK2, TOMM34, SLC25A22, SLC33A2, KIF7, LRCH2, PCDH9, FBXL18, CD81, PAGE5, R3HDM4, OTUB1, ABTB2, PEF1, NREP, SCAMP2, BLCAP, LAMA2, PKNOX2, ZNF19, MPDZ, NINJ1, PLCE1, GSAP, INSIG1, ANXA8, MYEF2, SLC25A32, ULK2, S100A2, CARMIL1, ZNF254, HTRA1, H2BC11, FCAR, SMIM10, H4C9, DMD, ITGA2, H2BC12, TGFB2, CEP128, DDA1, ADAMTS2, TMEM40, RAB1B, H3C13, SLCO4A1, NLRX1, DDOST, TLE4, PITPNC1, SF3B5, UGCG, IFFO2

Column: 41467_2024_51424_MOESM12_ESM.xlsx-Sheet1-Gene_name; 41467_2024_51424_MOESM12_ESM.xlsx-Sheet1-Gene_name_2
Genes (388): DHCR7, S100A4, OTUB1, NAA11, IL15, LGALS3, CADM1, TLN1, SFN, LYPD6, ZNF804A, IL1A, DKK1, IRF2BP1, GALNT18, ABTB2, FOXO4, EFNA1, ITGB4, GATA2, CDC42EP3, NINJ1, MUC15, H3C3, LGR4, TNFRSF1A, SMIM29, LRRC7, FUT1, RINL, KRTAP1-5, MKNK2, SAA1, ABCA13, SIPA1L2, ID3, PLPPR4, CPE, TMEM147, H3C8, PAGE5, SELENOP, RPS28, ALDH1A1, HMOX1, FTL, TIMP3, ST3GAL1, H3C2, H4C9, GAL, ITGA2, PPP1R14B, FSIP1, SF3B5, AMN1, PITPNC1, SLCO5A1, EPHA2, SERPINB5, CPA4, A4GALT, PSMB10, H2AC15, DYNC2I2, POLR2I, XDH, IL6, DDR2, R3HDM4, FMN2, H2AC8, GLIS1, ANO5, DDOST, TMEM40, SMPD2, MAGEB2, ADGRL1, BCL2L2-PABPN1, CYP1B1, CRYBG1, DEFB128, TPRG1L, SCARA5, UGT8, PLSCR1, MYEF2, SDC1, TMEM129, VMP1, SLC1A5, DAB2, GSDMD, TLE4, NR2F6, LMAN2, GSTP1, NAB2, ZNF254, ZW10, SMIM10, NFIL3, ENPP2, COX7B2, HS6ST1, ADAMTS1, GPD2, H4C2, KREMEN1, ULK2, PEF1, CREB3, ANXA8, PTGFR, PLAC8, ICAM1, THAP7, EMD, DDR1, SMARCA1, ZDHHC23, SRPX2, GUCY1A2, H2AC6, SLC37A2, ACOT2, APRT, LAMB3, CD81, DDX47, RHOG, OLAH, PLCE1, RPUSD2, CDKN2D, KRT75, CANT1, COL12A1, DNAJC5, SPANXD, ARHGAP28, FSCN1, PBXIP1, COL6A1, ST6GALNAC4, DMD, COX8A, KITLG, NCKAP5, PLOD2, ICAM3, DCLK1, ADORA2B, MIF, SUPT3H, CD82, PLEKHA5, NOL12, COL5A2, JUNB, CARM1, EDN2, ITGA6, PCDH9, FCAR, THRA, KLF16, PRTFDC1, CHST3, ZHX2, TENM1, ESRRA, EPSTI1, GDF15, C1QTNF1, RAB1B, EVI2A, PHLDA2, POLR2L, ROS1, PCDH18, JAM3, EIF4EBP1, SYNGR2, LMNB2, TSPAN9, H2AC13, LRRC69, RMDN2, ADAMTS2, ABLIM1, NDUFB11, SIX5, SLC26A7, SCG5, CARMIL1, RNF152, PKIB, SLC25A32, NDUFB10, CSAG1, POLE2, H4C3, F2RL2, PLAC8L1, JAG2, SEMA3A, FEZ1, SLC2A9, CDH18, LIN7A, NEO1, DCLK2, CYC1, PLXNB2, ALDH1A3, CSF3, LPAR1, ZNF239, SLC43A1, SLC16A3, DHRS3, AKT3, H2AC12, PKNOX2, H1-4, SAMD9L, CCDC124, H4C1, HTRA3, MICOS13, ENKUR, GSAP, COL3A1, CAST, H2BC12, CASP4, VSTM2L, PDGFD, IL17RA, ILDR2, NEXN, PRKD1, TSPAN7, TNFRSF19, TBCK, PRRX1, CDT1, ST6GAL1, ARHGAP29, SLC12A7, ABCC2, RNF26, GDA, SNAPC2, DCXR, DNPH1, ZNF569, CA9, RAMP1, GRN, SYDE1, CCDC28B, PGAM5, CA2, FBXL18, JAK2, FAM89B, XAF1, BCL9L, IFFO2, H2BC11, RABGEF1, TSHZ1, CTSD, DDA1, TP63, ERFE, H3C13, GRAMD2B, TAS2R10, CCDC102B, KIF7, PALD1, GPRC5A, ZNF19, LRCH2, SLC25A22, GTF3C5, MPDZ, PTPRU, PLXNA1, SLC43A3, TM4SF1, TGFA, LAMTOR2, H2BC3, ZEB2, ST6GALNAC5, C19orf33, ADPRS, SESN3, ADD2, ADRB2, DOLK, SLCO4A1, CA11, OR51B2, H2AC7, SLC33A2, NLRX1, LENG1, LAMA2, SULT1E1, CDK15, PTGES2, CPSF1, RNFT1, TGFB2, RPL36, C5orf46, GAREM1, ZNF598, CEP128, SLC75A1, ITGA1, NRG1, PDRG1, PLAT, CDNF, SH2D5, FGFRL1, BLCAP, ABCG1, ANGPT1, POLR1G, EBF1, DSP, IFI44L, RASSF9, GCNT1, GBP3, PPP1R9B, GMEB2, CADM4, SCO2, ZNF675, UGCG, VPS28, CYP1A1, NREP, NR2C2AP, NAMPT, LMCD1, EEF1AKMT4, PMEPA1, SEMA3E, RELN, HTRA1, S100A2, GAPDH, COL6A3, GALNT14, B3GALNT1, MLH3, ADAMTS20, EFNB1, IFITM2, ADGRV1, SLC6A15, ZNF354C, EHD3, NDUFAF3, NPTX1, SLC6A9, DOCK11, MEOX1, LAMC2, INSIG1, RXFP1, ACBD4, MAGEA6, MLST8, SCAMP2, SUN2, KRTAP2-3, TOMM34
